Paper: PMC9100616
Gene lists read by software from the paper's tables and supplementary files (Rummagene). Names were converted to human gene symbols, whatever the organism studied; row order is not kept.

Column: molecules-27-02837.nxml--Targets
Genes (5): ALK, EGFR, JAK2, MAP2K1, NTRK1
